Paper: PMC13710146 (part 2 of 4)
Gene lists read by software from the paper's tables and supplementary files (Rummagene). Names were converted to human gene symbols, whatever the organism studied; row order is not kept.

Column: mmc14.xlsx-antiTNF-Gene
Genes (2423): KSR1, RRP1, TRAPPC12, GIGYF2, OSBPL8, HLA-DRB5, WDR46, ARFGAP3, HNRNPU, ZNF121, HNRNPA1, FBXW5, PTPN18, MPZL1, ZFP36L1, PIP4K2A, TMEM50A, MGMT, GPR108, RPTOR, GDI1, ACSL3, GSDME, PLA2G4C, HPSE, RALGDS, KMT2C, SPG21, AOAH, ICE1, MB21D2, ATXN7, NAGK, CA5B, EIF4B, EIF3L, IQCE, HERC3, EIF4A1, PDK4, SSBP3, UTRN, LILRB2, PSMA6, MAF, IQGAP2, CLEC2D, ADORA2A, MYCBP2, SLC16A6, HMOX2, CLMN, SRRT, TRAPPC8, TPRG1, SRGAP2B, TTC1, RABGEF1, DNAJC13, PSD3, YTHDF2, MAML3, RYBP, API5, CNDP2, KTN1, CERS6, USP32, GPHN, PLCB2, PSTPIP1, ARHGAP26, OSBPL11, AKNA, ATG7, NOLC1, MAMLD1, MARCHF7, HIF1A, MIMS1, ABCG1, RGL1, RAB7B, SLC39A11, CD55, SIRPB1, EVL, PSME3IP1, TRIM38, LEPR, WDR7, UBALD2, SFMBT1, HLA-DRB1, ANAPC16, RPS6KA5, BCCIP, DOCK4, HEXA, SAMTOR, CSF2RA, DOCK5, STIM1, SDCCAG8, ITGAE, GCH1, AKR1B1, RALY, SUB1, DISP1, EEFSEC, PUS1, RRP15, HSPD1, ADAP1, ANXA4, STK38L, PUM1, SNX2, SLC37A2, ZNF106, LHFPL2, GK, ABHD3, GLTP, B3GNT5, RNF149, SYF2, AIF1, KREMEN1, SLC7A7, ERI3, CSF3R, SEC24A, FYB1, ID2, TMEM51, CD63, GOSR2, MGST1, CAT, NFXL1, LMTK1, LRRC23, MGLL, SH3BGRL, RB1, SCO1, DLGAP4, NR4A2, TENT2, JMJD1C, BBX, METTL16, PKM, TNFRSF1B, SMG5, VIRMA, ATP10D, PIK3CD, ATP6V1C1, SLAMF8, AKT3, POLR2B, LST1, ARHGAP9, KCNMA1, SNAPC3, UBC, SLC31A1, PDZD8, PDE4D, GDAP1, THOC7, LAT2, TESK2, RIOK1, COX17, PLPP5, EFTUD2, NUCB1, MARCHF1, TTF2, TXNIP, NFATC3, WASHC4, DNMBP, ZNF783, CAMK1D, PSMB6, ZFYVE28, XPO4, TP53BP2, FAM91A1, SNCA, CUX1, HCLS1, WDR70, EBF1, IFI16, PTPRJ, VAC14, RCC2, FCN1, LTA4H, CRYBG1, INHBA, NCKAP1L, PLXNB2, BRD1, DOCK11, GTPBP4, IFNAR2, ABCC3, CARD9, NECTIN2, FNDC3A, EMB, TRIP10, TNFAIP2, KIF16B, FSD1L, POLR1A, UBE2M, VASP, REEP5, QSER1, CLEC5A, ANKRD44, CPEB3, GPRIN3, RAB4A, G3BP2, HLA-F, CD93, ACSS2, C1orf122, MARCHF3, OPHN1, SLC71A2, DENND2D, PHF1, UBA1, NPL, KCNC3, GAPDH, SPATA13, KLHL6, MLH3, ELL, TPM3, HNRNPUL1, FKBP5, SEPTIN10, LIPA, MT-CO1, SPN, ZNF280D, PAK2, HSD17B4, CALM2, LRRK1, EAF1, RAP1GDS1, KLHL8, ITGB8, NINJ1, CD163L1, IREB2, CXXC5, FERMT3, MYO1E, XPOT, MFSD2A, VASH1, HNRNPUL2, CD247, AGO2, ABTB1, ME1, CEP83, DPYD, TTLL4, BACH1, FUBP1, DZIP1L, STX6, DUS2, KCNK13, VHL, M6PR, URB1, CTTNBP2NL, EPHB2, CTSH, POM121, MT-CO3, FLI1, ELP3, PHLDA1, YKT6, MT-ND2, PLXDC2, SERINC5, NLRC4, CHORDC1, RLF, RILPL2, NFKB1, PPP3CA, SPHK1, MPHOSPH9, TXNRD1, ABCC5, AKAP13, KLF9, GAPT, MIDN, CEMIP, RPF2, IL7R, CCL3, CASP10, RANBP2, TUBB, MT-ND4, HDAC8, RPS27, TM4SF19, STAT1, MSANTD3, HGS, DGKA, DAB2, TRAF3, LRRC8D, GCNT1, RASA3, RNF130, IL1RN, MAP2K3, ELP4, ORAI2, ZDHHC5, LILRB1, CLEC4E, WDR91, WASHC2C, UBE2Z, RASAL2, IFT122, CAMTA2, DYRK1A, GALK2, SHLD2, MBD5, FOXO1, PEDS1, MERTK, DIP2B, TMEM163, GAB1, TNFAIP6, CUL2, AQR, ADSL, RNF213, VOPP1, CAMK2D, ZFAND5, SLCO3A1, VPS36, ZC3H12C, RSBN1L, EHMT1, ADAP2, CTSS, ATP2C1, ASIC2, BCL2L11, SKIC3, TBXAS1, BMP6, PES1, PDSS1, SUMF1, LARP1, IL6ST, GPSM3, AHR, COMMD1, TREM1, ARAP2, ZNF804A, RBMS1, SCLT1, TRPS1, SERPINB6, MBOAT1, GFPT1, MFAP1, PBRM1, HNRNPLL, BNIP2, RNASEK, STK10, SLC3A2, POGK, PDGFC, PBX3, CSNK1G1, MKNK1, MCM3AP, LARP4, STK17A, RAB1B, PSMA4, ZSWIM4, RFX7, PHKB, RELCH, WAPL, CEP170, ADAM10, ACAP2, STT3B, EEF1AKMT2, PARP8, AGRN, TTC3, BLTP3A, BNIP3L, EREG, DVL1, RNF144B, SACM1L, EXOC4, NRIP3, RFFL, LRBA, GSTO1, LY86, CEBPB, GRINA, ITPR2, MAFG, EP400, ATG4C, SLFN5, RNF125, DHX37, AKAP10, CCR5, TBC1D8, MAP2K1, MAT2A, SMAD7, CLINT1, AKR1C1, LY96, UBE3C, CTSD, SPIDR, SMC1A, COLEC12, CAPN3, GALNS, TRAF3IP2, RCC1, ABAT, MAP3K1, CCNY, ITGAM, DDX3X, SOCS6, LOXL3, ATP6V0C, PLD3, MYOF, FBP1, PRKAG2, THBD, CCNL2, EGLN2, VEGFA, TFRC, UBL5, ANAPC1, MBNL2, PCBP2, NSMAF, INPP4A, SMIM7, HLA-DPA1, RPE, PTPN9, PPIP5K2, MT-ATP6, FAM241A, GALNT7, CD101, MTR, ETV5, MT-CO2, MEF2A, TMEM245, RUSC2, SCARF1, SLC23A2, RBM28, ZNF331, CD109, ENO1, IRAK1, NDUFAF2, UPP1, HDAC4, SDC4, CXCL3, NFKBIZ, DDX23, POU2F2, SLC25A51, TPT1, IPMK, RPS12, JAKMIP2, WSB1, ARRB1, ZNF800, SLC15A4, SIAH1, BZW2, KLF7, TIMP2, SUPT16H, ABCC4, PLGRKT, FCGR2B, IRAK3, DDX55, TENT4B, PCCA, MAP3K4, FMN1, DHX57, ABR, OMA1, SLC7A6, SOCS3, TBL1X, REEP3, PXN, MT-ND4L, SLC25A25, ARK2N, CDYL2, S100A11, HSPBAP1, SESN2, PTPN22, RABGAP1, EIF2A, IFITM10, TMED8, CDR2, UBA2, PLAU, PLD1, RASA1, DUSP5, PTAR1, SLC11A1, ACOT11, GPR68, FBXL17, THRAP3, ANKH, DCAF1, GLUD1, LRRC25, PTPRE, PDIA6, NCOA7, GAA, ADA, YY1AP1, NFIC, TMEM43, ATF6, PLCG2, SLC16A10, MRAS, RPGR, CHMP2A, ACO1, PRKCB, HIVEP1, ATP6V1F, RBM6, ARHGAP17, ZNF398, CYB561A3, PUM2, RPS6KA1, CDK11A, LTN1, BCL11B, SLC7A11, THEMIS, KIAA0513, SGPL1, ETS2, PABPC4, HM13, SLC27A1, INPP5F, COMT, PIK3AP1, DNMT3A, GTF2F2, MAPKAPK2, MRPL52, TNFAIP8, SERPINB2, LONP2, OLFML2B, ABCD3, CD83, RFLNA, CCL4L2, SDAD1, RTL5, CCDC47, HNRNPF, WDR75, NUP93, PPAN, BIRC3, TAF1, TNIP3, PHAF1, CCDC170, TCF7L2, AAK1, TET2, SGSM3, RHOQ, HNRNPD, CPM, MGAT1, ARID1A, NF2, CD276, MED13, MGME1, NOM1, VPS50, EIF4G1, PNRC1, SLC9A8, LYST, ATG16L2, CTNND1, EYA3, ITGAX, HSD17B12, STAT4, CXCL16, SRFBP1, NUDCD3, TXK, RAB14, ZNF266, NAMPT, WDR33, ADRM1, PAPLN, ATE1, RAC1, DPYSL2, CDK14, CAMSAP2, AKAP11, S100A4, MPP1, TNIP1, KCNK6, CCDC7, HADHA, PDXK, FAM120A, PTPN12, MSRA, PRRC2C, GGA3, CSF2, GOLGA3, HEATR3, SRGAP2, UGCG, SLC15A3, NAA20, NOL4L, ADGRE3, NRIP1, COTL1, MTSS1, RNASE1, NFYC, GNB4, APMAP, DUSP6, FLVCR2, ZBTB40, REV1, GSE1, VCAN, RUNX1, SYNE2, TASOR2, TBC1D4, BEST1, UFL1, DCAF7, ADAMDEC1, FTH1, OTULIN, FAM107B, BMP2K, PC, CCSER2, SIN3A, DHX36, TIGAR, ITGB2, ADIPOR1, MORC2, NBPF9, ZNF124, PLBD1, GCNT2, SLC38A1, ANAPC4, MAPKAPK5, CNN2, COLGALT1, ZRANB2, MCUB, TMCO4, CLUH, MGA, PLBD2, PCYT1A, MCMBP, ZNF235, KIF3B, CHD9, SPRED1, IFI30, SIN3B, HK2, ATP2A2, AAGAB, CLN8, G0S2, DOP1A, ABTB3, PKN2, RTN4, SENP6, AGAP3, TAPT1, IL24, RASGEF1B, YTHDC2, CNOT1, C1orf162, SEMA4A, LYZ, EIF3E, TSR1, RNF24, ENG, CIITA, MAPK14, MTF1, CCT6A, PIM3, SSBP4, TMEM33, SPIN1, P2RY11, MAP3K14, USP12, PSMB7, ST7L, COMMD10, IL2RA, UBAP2, MOB1A, USP36, TTC17, GAS2L3, BRWD1, PIGL, KIF13A, SETDB2, CEP85, NUP62, LRMDA, METTL9, PXK, ERICH1, SKAP1, LIMD1, SLC11A2, AP2A2, ZFX, TMEM236, POLG, KIDINS220, NRF1, DNAJC3, OSBPL1A, GGA1, PNPLA6, AGPAT4, SAMHD1, ESR1, WBP2, GGA2, CCDC88A, METAP1, IFNAR1, HS3ST3B1, TRIM4, PGD, RELT, SRGAP2C, RELB, NCR3LG1, IL18BP, CARMIL1, NUP85, TM9SF4, KCNAB2, MYO1G, DENND4A, CDKN1A, EMP1, SCARB2, DECR1, ARHGAP6, KCTD12, DAGLA, SETD7, LAS1L, IFT88, DUSP1, GMDS, GNA12, WTAP, AGK, APLP2, USP24, ZNF761, CD14, SETX, H1-2, RAI14, DDX19A, TGFBI, SLAMF7, MYBBP1A, STX8, SART1, TRERF1, DGKD, LACC1, HEATR5A, TMEM168, CLPB, CYFIP1, BANP, ACSL5, GRK6, PUM3, RYK, ACTB, EIF4G3, TPRA1, HIPK2, ATP10A, KMT2E, SEC24D, SRSF10, ZBED4, KIF1B, MARF1, RSU1, WDR82, YTHDC1, ITM2B, NEK6, TASP1, EIF2AK4, JAML, PDE4A, PRKDC, CD300E, MSC, EEIG2, CMTM7, SLFN11, PLAGL1, NOP14, SNX8, MAML2, RPS19, ARID3A, ZDHHC21, CTSZ, SNTB1, RAP2B, DEPDC5, SUPT6H, S100A8, SLC4A7, PAPSS1, SFMBT2, DGKH, UBE2V2, SUN2, NRG1, ACAP1, GAB3, DCAF15, RAB1A, AEBP2, CXCL8, DENR, OGFRL1, PRAM1, PARVB, USPL1, GAS6, ZRSR2, CAPN2, CXCL1, NDUFAF6, PAPOLA, MAN2A2, TC2N, IKBKB, COL23A1, ADCY9, NMT2, MAP4K4, USP7, INTS7, SARNP, HSPA4, SHPRH, AATF, LITAF, WARS1, PPARGC1B, BCAT1, ZNF117, PEPD, SLCO2B1, MLLT3, PWWP2A, RGS12, LPAR6, PRPF6, AKT1S1, PTPN1, SMCO4, SLC38A6, ITPK1, CAMKK1, HK1, CDKAL1, ITPR1, CCL3L1, SLA, MBP, CHD6, H3-3B, CPPED1, RPS27A, LAIR1, BAG6, TTYH3, PTBP1, MT-ND5, TMEM176B, NEU3, NBN, KRI1, CLEC16A, GPR137B, TMEM87B, GSAP, SNX9, SCP2, PNKD, RAP2A, CSTB, CPQ, CARD11, ERO1B, CCL7, MAP3K3, CORO2A, FAR1, CD48, RAB13, CKAP5, TMEM192, RPS25, JAK2, FKBP1A, TBK1, SLC8A1, CKAP4, GLIPR1, WDR4, LGALS1, GASK1B, SYNE1, PLCB1, SRGN, DNHD1, PCM1, FGGY, SLC45A4, SLC49A4, MMP14, LNPEP, CLIP2, FAM20C, ST14, SH3BP1, FIG4, NCLN, EPG5, TAS2R14, EIF2B3, BRMS1, PRKX, UTP14A, PICALM, ARHGAP15, FRY, IGSF6, CTDSPL2, FBRS, ZFP36L2, TSHZ3, SLC8B1, PTMA, TES, SLC25A37, MYO1F, WNT5A, ATP13A3, PRMT2, LCP1, GPNMB, GALM, IDH3A, ITPA, NAP1L1, NR3C1, RPS6KA2, LGALS3, FNDC3B, CARD19, RBM26, ABHD2, DENND3, FAM13A, SETD3, LRPPRC, HLA-DQA1, SUCLG2, PIK3C3, CHN2, RPL36AL, HCK, EPAS1, PGS1, TLR2, CALCOCO2, UGGT2, FASTKD1, TEP1, TPD52L2, HIVEP2, CMTM1, ITGB3, PI4K2A, MBOAT7, LARS1, IPO8, HLA-DRA, DENND4C, DOCK8, TTLL11, KLHDC4, DGLUCY, DNAAF9, MNDA, GLUL, KIF1C, AFF1, IPO7, TRPM2, TTC39B, ARNT, DESI1, PHLPP1, RC3H1, SIPA1L2, GSPT1, B3GALNT2, RNF19B, OSBPL3, YWHAH, CLASRP, AGPS, OPTN, FCAR, SFSWAP, SRPK1, TEC, MAP3K5, MAST2, KLF6, ADK, TIMM23B, NUDT3, TNS3, IRS2, ARHGAP24, AFF3, RASSF2, RSKR, OPA1, QKI, FAF1, CBL, SNRNP200, STX4, PILRA, CD163, OSER1, FOXJ3, NFX1, CREM, NOL8, NIPA2, ARHGAP31, SIPA1L3, HBEGF, AGO1, SF3B3, TRAK1, TAF4, IQSEC2, MBD6, ZNF721, CHPF2, IRGQ, HEXB, DNER, SLC25A13, SNX10, ARAP1, MYO19, EHD4, PCNT, SUPT5H, ARHGEF18, KLF13, NPLOC4, PARP11, ABI1, QRSL1, NARS1, EFHD2, SMOX, VNN2, MAP2K4, TPK1, VRK2, ZNF83, ARHGAP30, PID1, RAB8B, CAMK4, VAV1, PDCD11, IDE, ARID1B, EIPR1, PUDP, ZMIZ2, DTNB, ARSB, TANC2, RRP12, MGAT4A, CD9, NLN, CD44, ZNHIT6, PDE1B, PRR14L, ARHGAP4, S1PR2, TOMM40, PAPSS2, NAA15, CPNE1, PPP2R5C, RPS20, EFR3A, PRCP, LIMK2, TMCC1, NBPF12, MT2A, DOP1B, SDCBP, CLIP4, BMAL2, EZR, TMEM45B, FAM177B, HLX, PCED1B, SSR2, BAIAP2, PDS5A, UBXN11, BTK, PPT1, ANTXR2, ATG2A, NT5C2, FRMD4B, CHD1L, PTCD3, WDR11, APPL2, LAPTM5, ARHGEF11, GALNT6, CA12, HNRNPDL, EIF3G, FARS2, C5AR1, GABARAPL2, USP9X, SLC4A8, RDX, PIK3R1, ITGA4, RB1CC1, KDM5B, TFCP2, ABCC1, CERT1, MSI2, ARID5B, GBE1, SLF2, SUMF2, CKLF, TFPI2, COG5, DYRK2, PRH1, TBL1XR1, HVCN1, PLCL2, MYL12A, CHD2, MEGF9, TIAM1, PLEKHA1, AK4, TMCC3, OGT, PKN1, DENND5A, SERPINE1, C3, OTULINL, TMEM38B, ALPK1, TPST2, PIP5K1C, MTAP, CYSTM1, KLHL5, CLN6, ZBTB46, DIDO1, AGTRAP, ATAD2B, SLC7A1, FUCA1, NCK1, TFEC, AK8, TRAF1, ZZEF1, SLC38A7, RASAL1, ZNF316, PCBD2, TRAP1, RCN3, SLC25A33, CAPRIN1, UBE2G2, EIF5B, SAMD4B, MCL1, FOXK1, ALDOA, TVP23C, STX18, PMM2, SH3PXD2A, CTBP2, THOC1, RNF20, VTI1A, KDM7A, PFKFB3, NHSL1, PLEKHO1, GSTK1, CAB39, RUBCNL, WDR43, METTL15, GALC, SHKBP1, ZEB2, ALG13, SLC2A13, SND1, SH3PXD2B, CLEC7A, ACADVL, NIN, PDE3B, CASP4, ANKRD28, FAAH2, EPB41, GSN, SASH1, GAB2, PRAG1, PTPRC, CLIP1, SMARCA2, VPS41, WDFY3, GRK3, SNX13, DTWD2, MAP3K2, PPP1R12B, ABCA1, UQCC1, TBC1D1, CIAO2A, BAALC, GTF2I, REV3L, CD274, SLC43A3, CD180, PLK3, HS3ST1, RPL31, EIF3A, PIGN, PACSIN2, RBM47, IL1B, ST3GAL5, SEMA3C, HLA-DMB, TNIK, NFKBIB, UBASH3B, KIFC3, ZNF586, ARHGEF10L, CCDC88C, ZFHX3, SORL1, TMEM150B, CTR9, WIPF1, RAI1, EHD1, STAB1, PLP2, NOL9, MBNL1, TRIM66, TMEM131L, ERGIC1, SLC25A24, LPGAT1, RAC2, PRMT3, HERC1, NFKBID, MDN1, NCOR1, SMYD3, HLA-DQB1, ANAPC5, PPP1R18, CYTIP, MT-CYB, TXN, FAM124A, SLC35E3, MKNK2, TOM1, STX1A, TCF12, APP, FKBP8, VCL, DMXL1, ADAMTS14, PPARD, TSHZ2, TLR4, EXOC3, DCAF6, TCERG1, NONO, TEX2, AFDN, TDRD3, NCOA2, MMP9, DNAJC11, MYO5A, ZYG11B, CDC16, DCTN2, GCA, CD36, ITGA1, IKZF1, HTT, ADAM9, RSRP1, SLC24A3, HLA-DPB1, EML4, IRF2BP2, PIM2, TCIRG1, DDX39B, CCL2, IDH2, LPXN, ENOSF1, POLK, CAPNS1, XPO7, TSC22D1, PACS1, MACF1, MICALL1, N4BP1, CSF1R, ADAM8, PMP22, SGK1, SRBD1, GOLIM4, SH3KBP1, FCGR2C, CSPP1, BHLHE40, PTGFRN, NFKB2, IL15, ATP6V0B, SCFD2, PITPNC1, DHX15, PSMA7, SGMS2, SERTAD2, CYBB, MT-ND1, DNMT1, RAP1B, TAGAP, TTC7A, SET, TJP2, NCEH1, PARL, FARSB, DDHD1, BID, ST3GAL2, BCL2A1, SOS1, SMS, IL1A, UQCRB, FCER1G, ZSWIM6, NPM1, GRAMD1A, SNX29, ARPC1B, KDM1B, NAIP, ACIN1, BTN3A3, ETFA, OTUD6B, PPHLN1, DENND1A, BCOR, ST18, ARHGAP25, SNX4, TAPBP, CCNL1, EIF4H, PHACTR2, B2M, UBTD2, SH3BP2, ACTN1, SPACA6, SLC15A2, CRIM1, ZBTB20, TMC6, DICER1, DTX4, PRKCD, ECHDC1, ATP2B1, VWA8, TOX, SAMSN1, HAVCR2, SRPK2, TOPBP1, SOX5, TGFBR1, SLC1A3, SLC9A9, MDM2, ZC3H12A, FMNL3, CRTC2, KAT6A, SH3TC1, SEMA6B, FBXO38, UBR3, FOXK2, CAPG, TMBIM6, IKBKE, SVIL, PIK3R6, HMGB1, NFAT5, INSR, ARHGAP22, DPH6, PCGF5, CD84, TTLL5, GINM1, RBPJ, FHAD1, PAG1, VGLL4, SELENOK, RRP7A, GAS7, SHB, VIM, TFEB, CD74, CTSC, RFX8, COX10, HACD2, ATP6V0D1, ACP5, CPT1A, HLA-A, YWHAG, LETMD1, HNRNPR, UBE2H, ESRRA, UST, FMNL1, MCTP2, BCL2L13, NHSL2, ICAM1, TGFBR2, PIEZO1, MTIF2, RAPGEF6, HIRA, REC8, SYNCRIP, STIMATE, LEF1, RSRC1, CD86, MTMR10, LPCAT2, UBAC2, TGM2, SIK3, ZNF627, EIF3M, ATRX, TBC1D12, HSD3B7, FGD4, STXBP5, EEF2, NDUFV3, FLRT2, TBC1D14, TUBB4B, ZNF451, SYK, NME7, PRPF18, RERE, RBM19, CD302, PTP4A2, OSGIN2, C2CD5, SKAP2, IL6, SPG7, ATP6AP2, CANX, PRKCA, CDK19, UNC13D, XCR1, SF1, SLC25A19, CEMIP2, SMIM3, RIPK2, HPCAL1, CSNK1E, TPCN1, BTBD9, TIMP1, DUSP4, CYRIA, GRB2, TAF1D, PREP, ACTG1, KCNN4, TBC1D9, SERPINA1, FES, ZNF292, SMC3, RAB27A, ANPEP, PNO1, ZNF592, PARP1, ZNF33A, FCGR3A, SEC23IP, RRP1B, GFM1, FBXL20, EEPD1, FGL2, BAZ2B, KDM6B, CALML4, FLNB, MRPS25, CMSS1, FOXN3, LAP3, ARHGEF7, FOSL2, MAN2A1, LGALS9, TANK, MDFIC, CTPS1, SLC39A8, GLIS3, JAZF1, MVB12A, MET, MYO1B, TTC27, NFKBIA, NBAS, UBE2W, SCAF11, TMX3, PRRC2B, WDR81, BSDC1, USF2, NCOA1, HERC2, PPP1R9B, MAN1A1, ATM, MLLT1, ARHGEF40, ARHGAP18, ATR, NKTR, CEP135, DCPH1, FNBP1, DCLRE1C, CHST11, RAB5IF, LRRC8C, NBPF8, CLYBL, BIRC6, LUC7L2, PARP12, FBXW8, CTSL, SFT2D2, EIF3H, ATP8A1, NUBP1, TSLIG1, MEMO1, RPS29, RGS14, WASHC2A, CCR1, SSH2, SEC63, MPHOSPH6, GRAMD4, TNRC6A, SLC2A3, PPIF, SGPP2, ASPH, XXYLT1, HNRNPAB, RNF145, ADA2, SNX1, UBE2B, MAD1L1, ELF1, BTG3, MLEC, PIGX, BLTP2, UTP18, ACE, DPEP2, LAT, CTSB, SERPINB9, WWP1, CCL4, TBC1D5, PECAM1, HNRNPA3, MTCL2, THADA, DAPK1, UGGT1, AP1B1, LARS2, CDC42EP3, ASAP2, ZNF808, ITPKB, ZHX2, SNX30, TMEM170A, NEMF, INPP5D, ACSL1, PLAGL2, STXBP1, ARSG, PLEKHA2, SRC, MFSD1, USF1, SLC12A9, CHURC1, KDM4C, BORCS5, NR6A1, MTREX, TNRC18, METRNL, DOCK2, ST8SIA4, KANSL2, IER5, FNBP4, TAOK2, OSCAR, BCL11A, ATXN7L1, RAB31, HYOU1, TNKS, ZNF26, DHX35, CEP192, RTCA, SF3B1, IRF8, PFKFB4, SEC11C, CFP, CCDC112, DHX38, NSMCE2, PPP3CB, MAPKAP1, SPIRE1, STRN3, ZNF317, SUSD6, ATP6V1A, WDR37, CEP295, ANP32A, RNF168, LSS, MRTFB, ACAP3, DDX31, PLAUR, TMF1, STX7, IGF2R, TNS1, TMEM170B, MT-ATP8, MACROH2A1, LINGO1, RARS1, DHRS7, ERC1, DMXL2, WWC3, COA1, RNF38, SKI, CMC1, PPARG, CCR2, PKNOX1, CHD3, STK26, NOD1, KIF2A, GNAQ, AZIN1, VPS54, RNF4, ARHGAP10, WDR36, UTP20, VPS45, MCCC1, PPRC1, TLE4, RAB20, MAP4K3, SLC2A6, HSP90AB1, OLA1, CTNNBIP1, USP15, STEAP1B, TBCD, INPP5A, FGD3, HEATR1, SLC25A32, PTGS2, MOB3B, FAM110A, PAK1, DMTF1, TMEM181, ARGLU1, GRK2, MYADM, CSE1L, SERBP1, KIAA0930, SFPQ, ZNF264, RNF216, TTC21B, CORO1C, UCHL3, SLC30A7, SSB, TTLL3, RHBDF2, TULP4, HLA-B, DDX60L, VMP1, THBS1, MCTP1, CCT4, MBTD1, PDE4DIP, OAZ1, ZMIZ1, ABHD12, BRPF1, RIPOR2, BMS1, ZNF710, NCOA5, BLVRB, ZMYM1, NAV1, AP3M1, CD59, MLYCD, EXOC6, PARVG, TRIM27, PPFIBP2, UBE2E2, PPP3R1, SLC41A2, ETNK1, GNAS, RCBTB2, SAMD3, NFE2L2, STARD13, KLF12, USP25, DDIT3, EEF2K, TBC1D22A, GPX4, ZNF224, ZZZ3, B4GALT1, BMAL1, FCGR2A, MLLT10, CBLB, GCLC, CNBP, DYNC1LI1, MT-ND3, SFXN5, SMARCA4, NSD1, RABGAP1L, SGK3, PKIG, AP4E1, IL19, EDRF1, LRP1, PPP3CC, IDH1, SORT1, SLC60A2, TUBGCP3, SH3BP5, ZC3H7B, ZNF146, PLA2G7, NCBP1, RTTN, DRAM1, FKBP15, PSMB1, ZMYM2, EEA1, NFAM1, TMEM117, ZNF506, AHCTF1, FTO, PRDX1, CELF2, CRYBG3, DDX42, GAPVD1, ERCC6L2, NPIPB4, GOLGA2, LGMN, SCFD1, TTC39C, LARP4B, SLC7A6OS, ULK1, LYN, RRAGC, MTHFD1L, DRAM2, SQOR, ACP3, ATRN, PTGES3, NAA50, ABCE1, CFDP1, NAA35, DHX9, ETS1, VPS13C, EVC, RNF217, ESF1, MRC1, SSR4, TPST1, FPR3, MCM9, CD300LF, XYLT1, ITFG2, PDE4B, SAT1, SRSF1, CSF1, TUBGCP5, NUMB, ELOVL7, BCL3, CHD8, PLCL1, PRR5L, MFSD12, RUNX3, PPM1L, RAPH1, SLC16A7, STIP1, PRPF40A, CNOT6L, PIKFYVE, RCL1, AP1AR, ZFYVE26, IL1RAP, ST3GAL6, EPB41L3, DKC1, S100A6, CXCL2, ANKMY1, PIGS, ATP6V0A1, TYW1, NDRG1, TBC1D7, TRPM7, ILF3, ZBTB1, LRPAP1, LDLRAD3, GNA15, SEH1L, CYTH4, SIRPA, EVI2B, ATF7IP, NT5DC2, PHRF1, SNX5, CCNH, PSAP, CD52, CEPT1, SSH1, TNFAIP3, SOD2, FHIT, ADGRE5, GALNT1, PYGL, CDCP1, NOL10, ADAMTSL4, D2HGDH, ASCC2, EPS15L1, LILRB4, TAF1B, IVD, USP10, ALCAM, PLXNA2, CST3, SIPA1L1, ZDHHC7, DTWD1, EPC1, MILR1, DENND1B, GPATCH4, ATP2B4, PLEC, TACC3, LSG1, TASOR, NEDD4L, CD82, STARD7, ZNF407, ACACA, USP48, RFTN1, SLC30A4, TET3, PARP14, IDS, CPD, RAP1A, DOK2, ARPC4, RREB1, MXD1, ARFGEF2, EIF3D, CMTM8, PDSS2, VSIR, GCN1, POLA1, MTHFD2, PPP4R3B, WWOX, DDX54, UBE2E3, RIN3, ARMC8, MARCKS, ERGIC2, MICAL1, ATP1B3, NSUN2, TNFSF13, DEF6, SCPEP1, NIBAN2, DUSP18, SMCHD1, STX11, MAFF, ELOVL5, XRCC1, ARL15, STK38, BIN2, KPNA4, SEPTIN2, EPB41L2, LSP1, ELMO1, S100A9, FGD6, MEI1, DNAJC21, OSGEP, SURF6, TTC28, VPS53, NUMA1, CCL24, KYNU, HIVEP3, SLC16A3, SLC43A2, IMMP2L, FAM53B, SLC26A11, MITF, ZNF577, LRP10, GANC, P4HB, SRRM2, BTG2, RSL1D1, PAXBP1, METTL8, IL10RB, PALM2AKAP2, ANXA11, TRIM44, STK39, SMARCC1, PLEK, RPSA, ADGRE2, SLC38A9, FAM78A, PTAFR, DIAPH2, PDLIM7, TAB2, DISC1, PCNX1, UBTF, CAAP1, TUBA1B, AQP9, STAC, MGAT5, TANGO6, RIN2, EIF1, HNRNPH1, ZNF518A, IER3, P4HA1, IL4I1, DDI2, MAN1A2, ADM, TRIM14, RGS10, LDLRAD4, EVI5, RPL10A, CPSF6, PHTF2, RAB11FIP1, RABEP1, JUND, MICAL2, YBX1, SQSTM1, PTGR1, PRPF8, GNL3, TGFBRAP1, NAB2, COXFA4L3, ZNG1A, HNRNPA2B1, BTG1, DDX10, AMPD3, NUCLEOLIN, MMP19, TNFSF14, KCNQ1, SENP3, TNFRSF1A, MIS18BP1, NNT, RPL21, PMFBP1, AMD1, TLR1, GRAP2, VAMP2, ADCY7, PSMB4, RHOU, RNF135, H1-10, AUH, ARMC9, EDF1, GLS, PSTPIP2, JARID2, LIMK1, NDUFV2, LRCH4, NCAM1, KDM1A, UHRF2, DOCK10, DDX21, CREB1, CHD7, SLC5A3, CCDC12, TXLNA, ALOX5, CAMK1, SLC44A1, CHST15, IFNGR1, NAT10, PRORP, ASCC3, PRIM2, UBR5, ZNF395, SPTLC1, SORBS3, ASAP1, ABCB7, FOXO3, CPED1, ASMTL, PITPNA, BASP1, MOB3C, PLEKHO2, URI1, CHKA, CPEB4, OXSR1, RHOT1, SNX24, ME2, MED23, IRAK2, SF3A3, HNRNPM, IRF5, SELENOS, CLIC1, NLRP3, ALDH1A2, ZNF207, MAX, GOLGB1, GPCPD1, SRSF6, H1-4, RPL10, ACP2, PIM1, PLEKHM3, CHCHD3, PDXDC1, SMARCAD1, ETV3, MEF2B, SLC36A1, ST6GAL1, CENPP, CXCL5, DDIT4, L3MBTL3, SAFB, ST3GAL1, SEC62, HYCC1, RHOG, HMOX1, RASGRP3, CLCN5, CMKLR1, MYH9, RHOH, RMND1, MAN1C1, EIF3B, ACTR2, AHNAK, BTAF1, RBM8A, MAP3K8, UBAP1, FCHSD2, PPP2R5A, ANXA5, HDAC9, AOPEP
